Paper: PMC10726539 (part 1 of 2)
Source: Rummagene, which extracts columns of genes from supplementary tables. Genes are given as human symbols even where the study used another organism, and not in the table's order.

Column: 12864_2023_9889_MOESM2_ESM.txt--fiveprimepartner
Caption: data for validation of the predicted fusion transcripts. We found discordant read pairs supporting 4**2**  Additional file 2. Validated fusion genes in TCGA samples
Genes (1591): A2M AAK1 AARS1 AATF ABCB9 ABCD3 ABCF1 ABHD14A ABI1 ABLIM2 ABR ACACA ACBD3 ACER3 ACLY ACO2 ACOT7 ACOT9 ACOXL ACSF2 ACSF3 ACSL1 ACSM2B ACTL8 ACTN2 ACTN4 ACVR1B ADAM17 ADAMTS17 ADAMTS9 ADAR ADCK2 ADCY3 ADGRA2 ADGRF1 ADGRF5 ADI1 ADIPOR2 ADK ADORA2B AFAP1 AFAP1L1 AFDN AFMID AGAP2 AGAP3 AGO2 AGPAT1 AHI1 AHNAK AK6 AKAP1 AKAP9 AKIRIN2 ALCAM ALDH5A1 ALG8 ALK AMOTL1 ANK1 ANK2 ANKAR ANKFN1 ANKRD11 ANKRD13D ANKRD18B ANKRD42 ANKRD46 ANKS6 ANKUB1 ANLN ANO1 ANP32A AOPEP AP1B1 AP1M1 AP2A1 AP2M1 AP4S1 AP5Z1 APCDD1 APOO APTX ARB2A ARF3 ARFGAP1 ARFGAP2 ARFGEF2 ARFIP1 ARFRP1 ARHGAP19 ARHGAP26 ARHGAP39 ARHGAP8 ARHGDIB ARHGEF12 ARHGEF16 ARHGEF2 ARHGEF26 ARID1A ARID1B ARID3A ARID4A ARIH2 ARL8A ARMC8 ARMH3 ARRB1 ASAP2 ASH1L ASPNAT ASRGL1 ASTN2 ASXL1 ATAD2 ATF6 ATG2B ATG4C ATN1 ATP2B4 ATP6V0A4 ATP6V0E1 ATP6V1D ATRX AVIL AVL9 AVPR1A AXIN1 AZIN2 B3GLCT B4GALNT1 B4GALT1 B9D1 B9D2 BAALC BABAM2 BAG4 BAG6 BAIAP2L1 BCAN BCAP31 BCAS3 BCL7C BCOR BDNF BFAR BICD1 BIRC2 BIRC6 BLTP1 BLTP3B BMAL1 BMP6 BORCS8 BPTF BRD3OS BSCL2 BTBD2 BTBD7 BTBD9 BTN3A2 C17orf75 C1orf116 C1orf159 C2CD3 C2CD5 C2orf42 C5 C6orf62 C8orf76 CA13 CAB39L CABIN1 CACHD1 CACNA1A CACNA1C CACNA1D CACNB1 CADM1 CADM4 CALB1 CALCOCO2 CALD1 CAMSAP2 CANX CAP1 CAP2 CAPZB CARD8 CARM1 CARMIL1 CASD1 CASTOR2 CASZ1 CAVIN1 CBFA2T2 CBL CBY1 CCDC191 CCDC40 CCDC43 CCDC6 CCDC9 CCDC91 CCDC97 CCND2 CCNY CCSER1 CCT2 CCT3 CCT4 CCT5 CD151 CD302 CD74 CDC37 CDC42BPA CDC42EP2 CDC6 CDCA5 CDH1 CDH13 CDK12 CDK6 CDK8 CDKAL1 CDKL1 CDKN2A CDON CDV3 CEACAM19 CEBPG CEBPZ CELF1 CELF5 CELSR1 CENPO CENPV CEP170 CEP170B CEP192 CEP295 CEP41 CEP57L1 CEP70 CERK CES2 CFAP263 CFAP97 CHCHD3 CHD4 CHD9 CHERP CHID1 CHMP1A CHMP4B CHMP5 CHRAC1 CHRM3 CIAO1 CIITA CLDN11 CLEC16A CLIC2 CLK2 CLN6 CLOCK CLPTM1 CLTC CLU CMAS CMC1 CNBD1 CNIH1 CNIH3 CNNM2 CNOT11 CNOT2 CNTNAP2 COA1 COA8 COG5 COIL COL1A1 COL23A1 COL26A1 COLGALT1 COPG2 COQ7 COQ8B CORO1B COX17 COX6B1 CPB1 CPEB4 CPLX1 CPM CPSF6 CRACD CRAMP1 CREB5 CREBBP CREBRF CRIM1 CRYBG1 CSDE1 CSMD1 CSNK1G1 CSNK2A1 CSTPP1 CTBP2 CTDSP2 CTF1 CTNNA1 CTPS1 CTSW CTTN CTU1 CUL4A CWC25 CYB561 CYC1 DAG1 DALRD3 DAP DAP3 DAPL1 DAZAP1 DCAF13 DCAF6 DCAKD DCHS2 DCLK1 DCPS DDB1 DDR1 DDX19A DDX23 DDX39B DDX42 DDX52 DENND6B DEPDC5 DESI1 DGCR2 DGKG DGLUCY DHRS12 DIP2A DIP2B DIP2C DLEU7 DLGAP4 DMTF1 DNAAF11 DNAAF9 DNAJB1 DNAJC17 DNM1L DNMT3B DOCK1 DOCK2 DOCK3 DPP3 DSTN DTX3 DTX4 DUS4L DUSP14 DYNC1H1 DYNC1I2 DYNC2I1 DYNC2I2 DYRK1A DYRK2 ECE1 ECI2 ECT2 EDC3 EDEM2 EEA1 EEF1A2 EEF1AKMT3 EEF1E1 EEF2K EFCAB11 EFNA3 EGFR EHBP1L1 EHD1 EHF EIF2A EIF2AK2 EIF2S1 EIF2S2 EIF3J EIF3K EIF3L EIF4A1 EIF4ENIF1 EIF4G3 ELF5 ELOF1 ELP2 EML1 ENOX1 ENOX2 ENTPD5 EP300 EP400 EPB41 EPB41L4A EPC2 EPS15 EPS15L1 ERBB2 ERBB3 ERGIC1 ERP44 ERRFI1 ERVMER34-1 ESPN ESR1 ESRP2 ESRRG ETFB ETV6 EVA1C EVI5L EVPL EXOC4 EXOC6B EXT1 EZR F11R FAF1 FAM120B FAM13C FAM168A FAM193A FAM193B FAM219A FAM222B FANCL FARP1 FARS2 FBF1 FBXL18 FBXL20 FBXO2 FBXO32 FBXO33 FBXO34 FBXO36 FBXO44 FBXW4 FBXW5 FBXW7 FCGRT FCHSD2 FDCSP FDFT1 FDX1 FERMT1 FGD4 FGF12 FGFR3 FHIT FHOD3 FIG4 FKBP8 FLNB FLOT2 FLYWCH1 FNBP4 FNIP2 FOXO6 FOXP1 FRAS1 FREM1 FREM2 FRMD5 FRMD6 FRS2 FRYL FSTL3 FUS FUZ FXR1 FXYD3 FZR1 GAB2 GABPB2 GABRA3 GALNT16 GALNT7 GANAB GATA4 GATAD2B GBA1 GDI2 GFAP GGNBP2 GHITM GIGYF2 GIPR GLI3 GLRX3 GNA12 GNA13 GNAI3 GNAS GNB1 GNMT GOLGA4 GOLGA8B GOLPH3L GOPC GPATCH8 GPC3 GPHN GPN1 GPR155 GPR160 GRAMD2B GRB10 GRB2 GRHL2 GRIK4 GRIN2A GRIP1 GRK3 GSE1 GSK3B GTF2IRD1 GUCD1 GUK1 GYS1 H2AC6 H2AZ2 HACL2 HADHA HBS1L HDAC1 HDAC9 HEATR6 HECTD4 HECW1 HELZ HEYL HIBADH HIF1A HIPK3 HIRA HK1 HK2 HLCS HM13 HMCN1 HMGA2 HNRNPM HOOK1 HOOK3 HOXC6 HOXC9 HP1BP3 HPN HSF1 HUNK HYLS1 ICA1 ICMT IFT172 IFT80 IGF2 IGF2R IGFBP5 IGFBP7 IKBKB IKZF1 IKZF3 IL1A IL34 IL4I1 ILKAP INPP4A INPP5A INSR INTS1 INTS13 INTS8 INTS9 IP6K1 IPO11 IPO8 IPPK IQCB1 IQGAP1 IQSEC1 IRF7 IST1 ITGB5 ITPK1 ITPKC ITPR2 JADE1 JAZF1 JUP KANSL1 KANSL2 KAT14 KAT6A KAT6B KAT8 KATNAL1 KATNBL1 KCNH2 KCNIP4 KCNMB4 KCNQ1 KCNU1 KCTD10 KCTD20 KDM2A KDM4B KDM5C KDM6A KDM6B KDR KHDC4 KHDRBS3 KHSRP KIAA1671 KIAA1755 KIAA1958 KICS2 KIDINS220 KIF15 KIF16B KIF21A KIF5A KIF5C KIRREL3 KLF16 KLHDC4 KLHDC9 KLHL18 KLHL20 KMT2B KMT2C KMT2E KMT5B KNL1 KRT38 KRT8 KTN1 L2HGDH LAMA5 LAMC1 LANCL2 LAP3 LARGE1 LCOR LDHB LHFPL2 LHFPL6 LHPP LIFR LIG3 LIMCH1 LIMK2 LIN54 LIPA LITAF LLGL2 LMAN2 LMBR1 LMBR1L LMO7 LMTK2 LNPEP LONP1 LONP2 LPAR1 LPAR3 LPCAT1 LPCAT2 LPP LRCH4 LRIG3 LRMDA LRP12 LRP3 LRP5 LRRC1 LRRC45 LRRC51 LRRC8E LRRK2 LRRN4 LTBP1 LUC7L LUC7L3 MACF1 MAD1L1 MAD2L1 MAFF MAGOHB MAL2 MAML2 MANF MAP1S MAP2K4 MAP3K11 MAP3K8 MAP4 MAP7 MAPK1IP1L MAPK9 MAPKAP1 MAPKAPK5 MAPRE3 MARF1 MARS1 MBD2 MBNL1 MBOAT1 MBTD1 MCF2L2 MCPH1 MCU MDM2 MED1 MED13 MED13L MED16 MED25 MEF2A MEGF6 MEGF8 MELK MEN1 METTL24 MGA MGAT4B MGST3 MIB1 MIDEAS MIER2 MINDY1 MIPOL1 MITF MKI67 MKLN1 MLLT10 MMUT MND1 MOCOS MPDU1 MPDZ MPND MPRIP MRAS MROH1 MROH2B MRPL1 MRPL11 MRPL21 MRPL48 MRPL50 MRPS23 MRTFB MSH2 MSI2 MST1 MTAP MTERF1 MTERF3 MTF2 MTIF3 MTM1 MTMR12 MTRES1 MUC16 MUC4 MVP MYDGF MYH11 MYH14 MYH9 MYLK MYO10 MYO15B MYO18A MYO1B MYO1D MYO1E MYO6 MYO9A MZF1 N4BP2L2 NAA25 NAA35 NAALADL2 NAP1L4 NARF NAV3 NCAN NCAPD2 NCEH1 NCK2 NCOA3 NCOR1 NDRG1 NDUFS4 NEBL NECAP2 NEDD9 NELL2 NETO2 NF1 NF2 NFASC NFAT5 NFATC1 NFE2L3 NFIB NFIX NFKBIA NFKBIL1 NISCH NLN NME2 NNT NOL4L NOS1AP NPAS2 NPAS3 NPC1 NPTN NRCAM NREP NRG1 NRXN1 NSD1 NSD2 NSD3 NSRP1 NTRK1 NUBPL NUCKS1 NUDT19 NUDT22 NUDT9 NUMA1 NUMB NUP107 NUP133 NUP153 NUP160 NUP50 NUP62 NUP85 NUP93 NVL NXT1 OLA1 OR2T2 OS9 OSBP2 OSBPL1A OSMR OTUD4 OXSR1 P2RX4 P3H1 PACS2 PACSIN2 PADI2 PALS1 PAPOLA PAPSS2 PARD3 PARD3B PARN PARP1 PARVA PATJ PATL1 PBRM1 PBX1 PCBP2 PCDHGA1 PCDHGA2 PCDHGC3 PCGF3 PCMT1 PCMTD1 PCP4L1 PDE10A PDE3B PDE4D PDE7A PDGFD PDGFRA PDK3 PDLIM3 PDSS2 PDZRN4 PEAK1 PEDS1 PEDS1-UBE2V1 PER3 PEX14 PEX3 PFKFB3 PGAP3 PGCKA1 PGD PGGT1B PGR PGS1 PHF10 PHF12 PHF21A PHF8 PHIP PHOSPHO1 PHRF1 PHTF1 PI4K2A PIAS3 PIAS4 PICK1 PIGL PIGR PIK3C2B PIK3CB PIK3R1 PIN4 PINX1 PIP4K2A PIP5K1B PIP5K1C PITPNA PITPNC1 PITPNM1 PKNOX1 PKNOX2 PLA2G4C PLA2G7 PLBD1 PLCB1 PLD3 PLEKHA5 PLEKHA6 PLEKHA7 PLEKHG1 PLEKHG4B PLEKHH1 PLEKHJ1 PLEKHO2 PLPBP PLPP1 PLXDC2 PMEPA1 PMS2 PNCK PODXL POLA1 POLDIP3 POLE POLR2B POLR2E POLR3H POU2F1 PPA2 PPARG PPFIA1 PPFIA3 PPFIBP1 PPIG PPM1D PPM1E PPM1H PPP1CB PPP1R12A PPP1R12B PPP1R12C PPP1R13L PPP1R16A PPP1R37 PPP1R9A PPP2R1B PPP2R2A PPP2R2C PPP3CA PPP3R1 PPP4R1 PPP4R3B PPP6R3 PPTC7 PPWD1 PRDM11 PRELID3B PRIM2 PRKAB1 PRKAR2A PRKCI PRKCSH PRKD2 PRKN PRKRIP1 PRP4K PRPF31 PRPF40B PRPF8 PRPSAP2 PRR19 PRRG2 PRTFDC1 PSMB6 PSMD11 PSMG2 PSPC1 PTBP1 PTBP2 PTDSS1 PTEN PTGES3L-AARSD1 PTGFRN PTK2 PTK2B PTPN1 PTPN12 PTPN14 PTPN6 PTPRA PTPRB PTPRF PTPRK PTPRS PTPRT PTPRZ1 PUM1 PXN PYGB QKI QSER1 R3HDM2 R3HDM4 RAB10 RAB11FIP1 RAB12 RAB3IP RAB40C RAB4A RAB5C RAB7A RABEP1 RABL6 RAD23B RAD51AP1 RAD51B RAD54L2 RAD9A RAF1 RAI14 RALBP1 RALGAPB RALGPS1 RALY RANBP10 RANBP17 RAP1B RAPGEF2 RAPGEF5 RARA RARRES1 RASA1 RASA3 RASGRP1 RB1 RBBP8 RBFOX2 RBM17 RBM27 RBM39 RBM47 RBM48 RBM6 RBMS2 RBPJ RC3H2 RCAN1 RCCD1 RCOR1 RECQL4 REL RERE REV3L RFC1 RFNG RFT1 RFX3 RFX7 RGS6 RHOA RHOT2 RHPN2 RIC8A RIC8B RICTOR RIDA RIMS2 RMDN1 RMI1 RNF111 RNF121 RNF13 RNF169 RNF213 RNF43 RNFT1 ROCK1 ROR1 RORA ROS1 RPAP3 RPH3A RPL5 RPLP2 RPRD2 RPS19 RPS2 RPS3 RPS6KA2 RPS6KC1 RRBP1 RRM2B RSF1 RTF2 RTL10 RTN3 RUNX1 SACK1D SACK1G SAMD4B SAP30BP SASH1 SBF1 SBNO2 SCAF1 SCAMP2 SCARB1 SCCPDH SCGB1D2 SCGB2B2 SCMH1 SCN4A SCNN1G SCO1 SCRIB SCYL1 SDHC SDHD SDK1 SEC16A SEC23B SEC61G SEC62 SEM1 SEMA3A SEMA4C SENP3 SENP6 SENP7 SEPTIN11 SEPTIN7 SEPTIN9 SERINC3 SESTD1 SETD1A SETDB1 SFTPB SGPP1 SGPP2 SGSM2 SH2D6 SH3GL1 SH3GLB1 SHANK2 SHB SHC1 SHROOM2 SHROOM3 SHTN1 SIPA1L2 SIPA1L3 SIRT7 SKAP1 SKI SKOR2 SLAIN2 SLBP SLC12A6 SLC12A7 SLC16A1 SLC16A7 SLC1A3 SLC1A6 SLC22A23 SLC22A3 SLC24A3 SLC25A13 SLC25A20 SLC25A21 SLC25A23 SLC25A32 SLC25A40 SLC26A6 SLC27A4 SLC29A1 SLC2A9 SLC35B3 SLC35E3 SLC35F2 SLC38A12 SLC44A1 SLC44A2 SLC44A5 SLC45A4 SLC66A2 SLC6A9 SLC8A1 SLFN5 SLIT1 SMAD3 SMAP2 SMARCA4 SMARCAD1 SMARCC1 SMC5 SMC6 SMDT1 SMG1 SMIM22 SMYD3 SNRNP40 SNRPA SNRPB SNTB1 SNTG2 SNX27 SNX29 SNX6 SNX8 SNX9 SOBP SOCS6 SOCS7 SOS1 SP110 SPAG5 SPAG9 SPATA6 SPECC1 SPECC1L SPEN SPHK2 SPIDR SPMIP4 SPOCD1 SPON1 SPOP SPSB3 SPTBN2 SQOR SRF SRL SRP68 SRRD SS18L1 SSH3 ST3GAL3 ST3GAL4 STAG1 STAP2 STARD3 STAT4 STIM1 STIP1 STK10 STK24 STK26 STK3 STK38 STK4 STK40 STMN3 STRADA STRN3 STT3A STUB1 STX16 STX5 STXBP4 SUCLG2 SUFU SUGCT SUPT5H SWAP70 SYNE2 SYNGR2 SYT12 SYTL2 SYTL3 TAB3 TACC2 TADA1 TAF15 TAF3 TAF4 TAF8 TANC1 TAOK1 TAPT1 TARBP1 TATDN2 TBC1D14 TBC1D15 TBC1D17 TBC1D22A TBC1D30 TBC1D32 TBC1D5 TBCD TBL1XR1 TC2N TCF12 TCF3 TEAD1 TEAD2 TEAD4 TEN1 TENT4B TESMIN TEX10 TEX2 TFB2M TFCP2 TFEB TGFB1 THOC2 THRA THRAP3 THTPA TIA1 TIGAR TIMM17A TIMM9 TJP2 TK1 TK2 TLK1 TM9SF4 TMBIM4 TMBIM6 TMEM120B TMEM123 TMEM127 TMEM131 TMEM132B TMEM147 TMEM154 TMEM192 TMEM201 TMEM248 TMEM263 TMEM39B TMEM63A TMEM63B TMEM87A TMTC1 TMTC2 TMTC4 TMX1 TNFSF10 TNKS TNPO2 TNRC18 TOB1 TOM1 TOMM40 TOP1 TOP3A TOP6BL TOR3A TOX TP53BP1 TPRG1 TPX2 TRA2A TRAPPC10 TRAPPC3 TRAPPC6B TRAPPC9 TRIM25 TRIM33 TRIM37 TRIM41 TRIQK TRIT1 TRPC4AP TRPM7 TRPS1 TRUB2 TSC2 TSC22D2 TSFM TSPAN14 TSPAN31 TSPAN9 TTC28 TTC3 TTC6 TTLL10 TUBD1 TUBGCP3 TULP3 TULP4 TUT1 TUT4 TWF2 TXNDC11 TXNL1 UBA1 UBA3 UBA52 UBAC1 UBE4B UBL3 UBR5 UBXN2A UBXN7 UCK2 ULK4 UNC13B UNC13D UNC45A UNK UQCC1 URGCP URI1 USO1 USP13 USP21 USP24 USP25 USP31 USP32 USP34 USP36 USP38 USP39 USP42 USP43 USP47 USP6NL UTP18 UTRN UVRAG VAC14 VAMP3 VAMP7 VCL VEGFA VEZF1 VGLL4 VIRMA VKORC1 VOPP1 VPS13B VPS26C VPS36 VPS41 VPS8 VRK3 VWA3A WAC WAPL WARS1 WBP11 WBP1L WDR27 WDR35 WDR37 WDR59 WDR62 WDR70 WDR76 WDSUB1 WIF1 WIPF2 WNK1 WNK3 WRAP53 WWOX WWP1 WWP2 XNDC1N XRCC6 XRN1 YAP1 YARS1 YIPF1 YIPF4 YME1L1 YPEL2 ZBED4 ZBED6 ZBTB20 ZBTB21 ZBTB7A ZC3H11A ZC3H18 ZC3H7A ZC3HC1 ZDHHC2 ZDHHC20 ZFAND3 ZFP30 ZFP37 ZFP90 ZFYVE26 ZFYVE28 ZHX1 ZHX1-C8orf76 ZHX2 ZMAT3 ZMYM6 ZMYND11 ZMYND8 ZNF148 ZNF175 ZNF180 ZNF217 ZNF219 ZNF229 ZNF260 ZNF264 ZNF266 ZNF267 ZNF276 ZNF292 ZNF3 ZNF343 ZNF383 ZNF417 ZNF430 ZNF462 ZNF500 ZNF529 ZNF541 ZNF544 ZNF587 ZNF598 ZNF606 ZNF607 ZNF610 ZNF614 ZNF652 ZNF664 ZNF682 ZNF695 ZNF704 ZNF709 ZNF732 ZNF765 ZNF772 ZNF790 ZNF823 ZNF875 ZNF91 ZNFX1 ZNHIT6 ZNRF3 ZSCAN5A ZSWIM4 ZXDC ZZEF1

Column: 12864_2023_9889_MOESM2_ESM.txt--threeprimepartner
Caption: data for validation of the predicted fusion transcripts. We found discordant read pairs supporting 4**2**  Additional file 2. Validated fusion genes in TCGA samples
Genes (1485): A2M AATF ABCA10 ABCA13 ABCA4 ABCB1 ABCC11 ABCC9 ABHD14A-ACY1 ABLIM1 ABR ACACA ACADVL ACBD3 ACCS ACKR3 ACLY ACOT7 ACOT9 ACOX1 ACSS2 ACTB ACTN4 ADAM10 ADAM12 ADAM2 ADAM22 ADAM32 ADAM9 ADAMTS12 ADAMTS17 ADAMTS6 ADAR ADCK5 ADCY10 ADGRA2 ADGRA3 ADGRB2 ADGRG1 ADH1B ADI1 ADM5 ADRA1D AFAP1 AFDN AFG1L AGBL2 AGBL4 AGO2 AGO3 AGTRAP AHI1 AHNAK2 AIMP2 AIRE AKAP7 AKAP8 AKAP8L AKIRIN1 ALB ALCAM ALDH3B1 ALG14 ALG8 ALPK1 ALPL AMHR2 AMOTL1 ANAPC11 ANK3 ANKFN1 ANKRD13B ANKRD24 ANKRD26 ANKRD46 ANKS1B ANKUB1 ANLN ANO1 ANO10 ANO3 ANP32A AP1B1 AP1M1 AP2A1 AP3D1 AP4E1 APOO APP APPBP2 AQP1 ARCN1 ARFGEF1 ARFIP1 ARG1 ARHGAP1 ARHGAP22 ARHGAP29 ARHGDIA ARHGDIG ARHGEF2 ARHGEF37 ARID1B ARID4B ARMC3 ARMC8 ARPC3 ARX ASB18 ASB4 ASB9 ASCC2 ASH1L ASL ASPA ATF1 ATF3 ATP11A ATP13A2 ATP1B2 ATP2B4 ATP2C2 ATP6V1D ATXN3 AUNIP AUTS2 AVIL AXIN1 B4GALNT1 B4GALNT2 B4GALT1 B9D1 BAALC BAAT BABAM2 BAIAP2 BAIAP2L1 BATF2 BAX BBOX1 BBS9 BCAR3 BCAS3 BCAT2 BCL2L1 BCL3 BCL7C BCOR BIN2 BIRC6 BLM BPTF BRDT BRIP1 BRME1 BRWD1 BSCL2 BTBD7 BTRC C11orf97 C11orf98 C12orf57 C17orf67 C1orf167 C1orf56 C2CD5 C2orf42 C2orf92 C3orf70 C5orf24 C6orf89 C9 C9orf153 CA10 CABIN1 CABP2 CACNA1C CACNA1D CACNA2D2 CACNA2D4 CACNB1 CACNG2 CACNG4 CACNG6 CADM3 CALN1 CALR CAMK4 CAMTA1 CAP1 CAP2 CAPN1 CAPN12 CAPZA2 CAPZB CARD8 CARM1 CARMIL1 CASC3 CAST CAT CBFA2T2 CBLL1 CBX1 CC2D1B CCDC110 CCDC149 CCDC178 CCDC18 CCDC57 CCDC61 CCDC7 CCDC88A CCDC88B CCDC91 CCND1 CCND2 CCNK CCSER1 CCT3 CCT4 CCT5 CD74 CDADC1 CDC14B CDC42BPB CDC45 CDH1 CDH13 CDH18 CDH23 CDH4 CDH6 CDK12 CDK5RAP1 CDK5RAP3 CDK6 CDKN2A CDON CDR2L CDRT4 CDYL CEACAM16 CEACAM21 CEACAM6 CEACAM7 CEBPZ CELF1 CELF5 CELF6 CEP112 CEP70 CERS4 CFAP300 CFAP46 CFDP1 CGGBP1 CHAF1A CHCHD2 CHCT1 CHD9 CHEK2 CHID1 CHMP1A CHMP4B CHRM3 CHRND CIB3 CIC CIDEA CIITA CKM CLEC4M CLIC2 CLIC4 CLIC5 CLNS1A CLPTM1L CLSTN2 CLTC CLTCL1 CLU CNBD1 CNGB3 CNIH2 CNOT1 CNOT11 CNST CNTN3 CNTN5 CNTNAP2 COA1 COG4 COL22A1 COL23A1 COL27A1 COL4A1 COL5A3 COL6A1 COL8A1 COL9A2 COMMD1 COMMD7 COPS3 COX6B1 COX6C CPA6 CPB2 CPEB2 CPLX1 CPM CPNE2 CPNE8 CPQ CPSF1 CPT1C CPVL CRADD CREB5 CREBL2 CRIM1 CRISP1 CRYBB2 CRYBG1 CS CSDE1 CSMD1 CSNK1A1 CSNK2A1 CTBP1 CTDP1 CTDSP2 CTDSPL CTNNA1 CTNNA3 CTSB CTSF CTSW CTTN CUBN CUL5 CUL7 CXorf58 CYFIP1 CYP27B1 CYP4F22 CYP4F3 CYRIA CYSLTR2 CYYR1 DAAM2 DAB1 DAP DAPL1 DARS2 DBNDD1 DCDC2 DCP1A DCP1B DCTN2 DCUN1D1 DCUN1D5 DDOST DDX1 DDX3X DDX42 DENND1A DGKG DHDDS DHRS7 DHX29 DHX30 DHX37 DHX40 DHX57 DHX9 DIAPH2 DIS3L DISC1 DISP3 DLG2 DMD DMXL1 DMXL2 DNAAF11 DNAH10 DNAH17 DNAH5 DNAH6 DNAI7 DNAJC1 DNAJC16 DNAJC17 DNAJC27 DNAJC6 DNER DNTTIP1 DOCK2 DOCK3 DOK5 DPCD DPP6 DSTN DTNB DTX3 DUS4L DUSP15 DYDC2 DYNC2I2 DYNLT2B ECI1 ECPAS ECT2L EDARADD EEF1A1 EEF1AKMT3 EEPD1 EFCAB3 EFCAB8 EFHD2 EGFR EGLN3 EHBP1 EIF2A EIF2AK2 EIF2B1 EIF2B3 EIF2S1 EIF3E EIF3J EIF3L ELAVL3 ELF3 ELOF1 EMC6 EME1 EMP1 EMP2 ENDOV ENO3 ENTPD2 ENTPD5 ENTPD6 EP300 EPAS1 EPHA2 EPHB2 EPN2 EPRS1 EPS8L2 ERBB2 ERBB4 ERC1 ERC2 ERCC1 ERCC2 ERF ERGIC1 ERGIC2 ERI3 ERP44 ERVK3-1 ESR1 ESRRG ETV7 EVC EXOC3 EXOC3L1 EXOSC5 EZH1 EZR F12 F7 FABP5 FADD FAM107B FAM114A1 FAM13A FAM161A FAM168A FAM168B FAM178B FAM187B FAM193B FAM222B FAM81A FANK1 FAR1 FARP1 FBLIM1 FBXL20 FBXO11 FBXO36 FBXW7 FCF1 FERMT1 FGD4 FGF12 FGF14 FGF19 FGG FGR FHAD1 FHDC1 FHIT FHOD3 FIG4 FKBP8 FKBP9 FLOT2 FMN2 FNBP1L FNDC3A FOLR1 FOXJ2 FOXO1 FRMD4A FRMD4B FRMD8 FRS2 FSBP FSTL3 FSTL4 FTO FXR1 FXYD5 FYN GALNS GALP GARNL3 GATA5 GBF1 GCNT2 GDAP1 GDI2 GFAP GGA3 GIT1 GLDC GLYAT GLYATL2 GLYR1 GMDS GNAL GNAO1 GNAS GNB1 GNE GNL3 GPATCH2 GPATCH4 GPBP1 GPD2 GPHN GPR155 GRID2 GRIN2A GRIP1 GRK3 GSAP GSPT1 GSR GSTA5 GTF2A2 GTF2I GTF2IRD1 GTF3C2 GTPBP1 GUCD1 GUCY2C H2AC6 H2BW2 HAGHL HBS1L HCFC1 HCN1 HCST HDLBP HECA HECW1 HELZ HEPACAM2 HERC1 HGF HIBADH HIGD1C HM13 HMGA2 HMGB1 HNRNPC HOXB3 HPS4 HS1BP3 HS6ST2 HSPA12B HSPA8 ICMT IFITM2 IFT122 IFT140 IFT38 IGBP1C IGF2R IGFBP5 IGFBP7 IKZF3 IL13RA1 IL17F IL18RAP IL9R IMMP2L INHBE INSYN1 INTS9 IPO5 IQCH IQCK IQSEC1 ITGB3 ITPK1 ITPR2 IZUMO1 JAK3 JARID2 JUP KASH5 KAT14 KAZN KCNH2 KCNIP1 KCNIP4 KCNK6 KCNMB2 KCNMB4 KCNT1 KCNT2 KCNU1 KCTD2 KCTD20 KCTD8 KDM2A KDM5C KDSR KHDC4 KHDRBS3 KIAA0319 KIAA0586 KIAA0825 KIAA1217 KIAA1328 KIF1B KIF22 KIF5A KIRREL3 KLC1 KLHL11 KLHL21 KLHL26 KMT2C KPNA5 KPNA6 KYNU LAMA5 LAMC3 LAMP3 LANCL2 LARGE1 LARS2 LBHD1 LDB2 LDHB LDLRAD3 LGALS3 LGR5 LHFPL2 LHFPL3 LIM2 LIMD1 LIN9 LINGO1 LINGO2 LINGO3 LIPC LITAF LMBRD1 LMF1 LMNA LMO7 LOC400499 LONP1 LPAR1 LPAR6 LPCAT2 LPO LRBA LRCH4 LRMDA LRP1B LRRC4C LRRC51 LRRC56 LRRC7 LRRN2 LRRTM3 LTBP1 LTO1 LUM LUZP1 LUZP2 LY6G5B LY9 LYAR MACROD2 MAD1L1 MAFF MAMLD1 MAN1A2 MAN2B1 MAP2K4 MAP2K5 MAP2K6 MAP2K7 MAP6 MAPK10 MAPK11 MAPKAP1 MAPRE2 MARCHF7 MARCHF9 MARK3 MARS1 MAVS MBD3 MBD6 MBOAT2 MBOAT7 MBP MCC MCF2L2 MCHR1 MCHR2 MCM8 MDFIC MDM2 MDM4 MECOM MED1 MED15 MED24 MEIOB MEP1A MET METTL1 METTL25 MEX3D MFSD12 MGA MGAT4A MGAT4B MGLL MGME1 MIA2 MIDEAS MIPOL1 MLLT6 MMP14 MMP24OS MMP27 MON2 MPHOSPH8 MPIG6B MPO MPZL1 MROH2A MROH2B MROH5 MROH9 MRPL1 MRPL15 MRPL33 MRPL48 MRPS18B MRPS30 MRRF MSH6 MSI2 MSN MSR1 MSRB3 MST1 MT3 MTCL2 MTERF1 MTERF3 MTFR1 MTIF3 MTRF1 MUC3A MUC6 MVB12B MVP MXI1 MYBBP1A MYBPC1 MYH11 MYH14 MYH7B MYH9 MYO18A MYO1B MYO1D MYO5B MYO9B NAP1L1 NARS2 NAT1 NCAN NCEH1 NCKAP5 NCOA2 NCOA3 NCOA5 NDRG1 NDUFS2 NEBL NECAB2 NECTIN4 NEDD8 NELFCD NFAM1 NFASC NFATC1 NFIA NFIB NFIX NGF NHEJ1 NIM1K NIPAL2 NIPAL3 NIPSNAP2 NKAIN2 NKAIN3 NLN NME7 NOS1AP NOSIP NOTCH2 NPAS3 NPLOC4 NPM1 NPSR1 NR3C1 NRCAM NSF NSG2 NSL1 NSUN2 NTAQ1 NTRK1 NTSR1 NUB1 NUBPL NUMA1 NUP107 NUP210L NUP85 NUPR2 NXN NXPH1 OC90 OCIAD2 OGA OLA1 OMD OR4D2 OR7D4 OR9K2 OS9 OSBP2 OSBPL1A OSBPL2 OSBPL5 OSMR P2RY6 P3H3 PACS1 PACSIN1 PACSIN2 PADI1 PAK1 PARD3B PARP14 PAWR PAX5 PBRM1 PC PCBP2 PCDH15 PCMT1 PDGFRA PDIA3 PDSS2 PDZD4 PDZRN4 PEDS1-UBE2V1 PELI2 PEPD PER2 PEX1 PEX11G PEX12 PEX5L PGAP3 PGAP6 PGM5 PGS1 PHACTR2 PHF12 PHF2 PHOSPHO1 PHTF2 PHYHIP PICALM PICK1 PIGG PIGV PIK3C2B PIK3C2G PIK3CA PIK3CB PIK3R3 PIN4 PIP5K1B PITPNA PITPNC1 PKIG PKP4 PLA2G4C PLA2G6 PLAAT5 PLAC8L1 PLB1 PLEC PLEKHA6 PLEKHM1 PLPBP PMS1 PNPLA8 POLD3 POLDIP2 POLN POLR1D POLR2F POMT2 PON2 POT1 POU6F2 PPARG PPFIA1 PPIE PPM1E PPM1H PPME1 PPP1R12B PPP1R13L PPP1R37 PPP1R3A PPP2R2C PPP2R5C PPP4R1 PPP6R1 PPP6R2 PPP6R3 PRDM5 PRELP PREX1 PRH1 PRKAR2A PRKCH PRKCI PRKCSH PRKD1 PRKN PRPF31 PRPH2 PRR19 PRR27 PRR4 PRSS23 PSAP PSD3 PSPH PSPN PTAFR PTEN PTGFR PTGIS PTK2 PTP4A2 PTPDC1 PTPN1 PTPN2 PTPN22 PTPRB PTPRD PTPRG PTPRJ PTPRN2 PTPRR PTPRS PTPRT PTPRZ1 PUM2 PXMP4 PYM1 QSOX2 R3HDM2 RAB10 RAB11FIP1 RAB11FIP3 RAB37 RAB3IP RAB4A RAB4B RAB6A RAB7A RAD23A RAD23B RAD51 RAD51B RAD54B RAI1 RALA RALBP1 RALGDS RALGPS2 RALYL RANBP17 RAP1B RAP1GAP RAPGEF2 RAPGEF6 RARRES1 RASGEF1B RASSF3 RB1 RB1CC1 RBBP4 RBFOX1 RBFOX2 RBKS RBL1 RBM24 RBM42 RBM47 RBP1 RCAN1 RCAN2 RCC1 RCOR1 RDH11 RDH13 RDH8 REEP6 REL REM1 REN REPS2 RERE RET RETREG2 RETREG3 RFT1 RFX4 RHAG RHOT1 RIN2 RIT1 RNF10 RNF126 RNF2 RNF216 RNF31 RNF38 RORA ROS1 RP1 RPH3A RPH3AL RPL22L1 RPL5 RPRD1B RPRD2 RPS2 RPS6KB2 RRBP1 RRN3 RRP12 RRP15 RSPO3 RTF2 RTKN2 RTN4 RTTN RUFY1 RUNDC3B RUNX1 RUVBL1 RUVBL2 SAMD7 SARS1 SAXO5 SCAMP3 SCD5 SCFD2 SCGB2B2 SCGN SCMH1 SCYL1 SDCCAG8 SDF4 SEC23B SEC61G SEMA3D SEMA6D SENP1 SENP6 SEPTIN14 SESN1 SETD2 SFI1 SFSWAP SFTPB SFXN5 SGCA SGCZ SGF29 SGK2 SGMS1 SH2D1B SH2D6 SH3GL1 SH3KBP1 SHANK2 SHANK3 SHC1 SHC2 SHC4 SHLD1 SHROOM3 SIVA1 SKOR2 SLAMF7 SLC12A8 SLC1A6 SLC22A16 SLC22A17 SLC22A6 SLC24A3 SLC25A13 SLC25A17 SLC25A20 SLC25A21 SLC25A23 SLC26A6 SLC29A1 SLC2A9 SLC35A1 SLC35E2B SLC35E3 SLC44A1 SLC44A2 SLC45A4 SLC52A2 SLC7A5 SLC7A6 SLC7A9 SLFN5 SLIT3 SMAP2 SMARCA2 SMARCA4 SMARCC1 SMYD3 SNRPB SNRPD1 SNTB1 SNTG1 SNU13 SNX27 SNX29 SNX3 SNX30 SNX8 SNX9 SOBP SORBS2 SOX13 SOX5 SPAG4 SPAG9 SPARC SPATA16 SPATS2 SPATS2L SPECC1 SPECC1L SPG7 SPINK8 SPIRE2 SPNS1 SPON1 SPSB1 SPTBN1 SREK1IP1 SRP14 SRP68 SRRD SRSF11 SS18L1 SSB SSH2 SSU72 ST14 ST3GAL2 ST6GALNAC3 ST6GALNAC5 ST8SIA1 STAM STARD3 STK10 STK38 STK38L STK39 STX17 SUFU SUGCT SULF1 SUPT3H SUPT5H SUPV3L1 SUSD4 SYBU SYCP2L SYDE1 SYN3 SYNE2 SYNRG SYT15 SYTL3 TACC3 TACR1 TADA2A TAF13 TAF15 TAFA5 TAL1 TALDO1 TARBP1 TARM1 TASOR2 TASP1 TBC1D1 TBC1D17 TBC1D26 TBC1D30 TBC1D9B TBCA TBCK TBKBP1 TBL1XR1 TBX4 TDRD12 TEAD1 TECPR2 TECTA TENM1 TESMIN TEX26 TEX264 TEX46 TEX9 TFB2M TFE3 TFF1 TGFA TGFB1 TGFB2 THAP8 THOC2 THRA THRAP3 THSD7B TIAM2 TIGIT TIMP2 TJP3 TKT TLE4 TM4SF4 TM9SF4 TMBIM6 TMCO4 TMEM108 TMEM11 TMEM117 TMEM123 TMEM131L TMEM143 TMEM14B TMEM170A TMEM181 TMEM184C TMEM204 TMEM222 TMEM230 TMEM258 TMEM259 TMEM40 TMEM63B TMEM94 TMEM95 TMTC4 TNFAIP8 TNP2 TNPO3 TNRC6C TNS1 TOP2A TOP6BL TP53 TPPP TPRG1 TPX2 TRABD2B TRAFD1 TRAP1 TRAPPC12 TRAPPC3 TRAPPC6A TRAPPC8 TRAPPC9 TRIB1 TRIM28 TRIM37 TRIM47 TRIM55 TRIQK TRIT1 TRPM4 TRUB2 TSEN54 TSFM TSHZ2 TSKU TSPAN18 TSPAN31 TSPAN33 TSPAN9 TSR2 TTC3 TTC7A TTLL10 TTLL13 TTLL2 TTLL6 TTYH1 TUBD1 TUBGCP3 TULP4 TUSC3 TXNDC11 UBA1 UBA7 UBAC2 UBE2D2 UBE2T UBN1 UBR4 UBXN2A UCK2 UGT2A3 ULK4 UNC13D UNC5D UQCC1 UQCC3 URB1 URI1 USH1C USO1 USP10 USP32 USP36 UVRAG VAMP8 VAV1 VBP1 VCL VDAC1 VGLL4 VIPR2 VMP1 VOPP1 VPS13B VPS16 VPS35L VPS39 VPS45 VRK3 VWA3A VWC2 VWF WAC WASF1 WDR72 WDR90 WEE1 WIPF2 WNK3 WNT5B WNT7A WRAP73 WWOX WWP2 XRRA1 YAP1 YBEY YBX3 YJU2B YTHDF2 ZAR1L ZBTB11 ZBTB20 ZBTB46 ZC3H18 ZC4H2 ZDHHC14 ZDHHC16 ZDHHC2 ZDHHC21 ZER1 ZFP2 ZFX ZFYVE26 ZFYVE28 ZMAT3 ZNF121 ZNF143 ZNF184 ZNF208 ZNF226 ZNF260 ZNF266 ZNF3 ZNF346 ZNF365 ZNF385B ZNF407 ZNF420 ZNF444 ZNF451 ZNF526 ZNF528 ZNF536 ZNF544 ZNF547 ZNF567 ZNF589 ZNF599 ZNF609 ZNF623 ZNF664 ZNF674 ZNF695 ZNF76 ZNF780B ZNF823 ZNHIT3 ZNRF2 ZSCAN18 ZSCAN4 ZSCAN5A ZSWIM9
